Gene lists read by software from the paper's tables and supplementary files (Rummagene). Names were converted to human gene symbols, whatever the organism studied; row order is not kept.

Genes (13): APC, CDH1, DGKQ, ESR1, FGFR2, IGF1R, IKZF1, KRAS, MAML2, MSN, NUMA1, PIK3CA, TP53
Column: v1.xml-Table_1-Gene

Paper: PMC4358808
